Paper: PMC9380335
Source: Rummagene, which extracts columns of genes from supplementary tables. Genes are given as human symbols even where the study used another organism, and not in the table's order.

Column: 12864_2022_Article_8794.nxml--Gene
Caption: qScript cDNA SuperMix (Quanta Bio, Beverly, MA) according to the manufacturer and stored at -**2**  Primer sequences for qPCR analyses of mRNA involved in muscle growth and miRNA validation of sequencing datamRNAMTORTGFBR1Smad4PAX7MSTNTAK1RPS9TUBCYCACTBGAPDHmiRNAmiR-22-3pmiR-29a
Genes (9): PAX7 MSTN GAPDH CYCS TGFBR1 ACTB TUB RPS9 MTOR
